Paper: PMC8390696
Gene lists read by software from the paper's tables and supplementary files (Rummagene). Names were converted to human gene symbols, whatever the organism studied; row order is not kept.

Column: 41598_2021_96571_MOESM1_ESM.docx-1-A2M
Caption: 15–264 aminoacidic region of ITM2B. Both antibodies immunopurified ITM2B with equal efficiency (Supplementary Fig. **S1**)  Supplementary Information
Genes (456): ABCE1, ABHD11, ABI2, ACAD9, ACADM, ACADSB, ACIN1, ACP1, ACSF3, ACSL3, ACTB, ACTC1, ACTR2, ADCY1, ADD1, ADD3, AGAP1, AHCY, AK4, ALB, AMPH, ANK3, AP2A1, AP2M1, APLP2, APP, AQP4, ARFGAP2, ARHGEF6, ARL1, ARL2, ARL8B, ARPC4, ATAD1, ATAD3A, ATG16L1, ATP1A3, ATP2B2, ATP2B4, ATP5F1A, ATP5F1B, ATP5F1C, ATP5PF, ATP6V0A1, ATP6V0D1, ATP6V1A, ATP6V1B2, ATP6V1D, B4GAT1, BAG5, BAG6, BCLAF1, BRCA1, BSG, C2CD2, C3, C4B, C5, CAD, CALU, CAMK1D, CAMK2A, CAMK2D, CAPRIN1, CAPZA2, CAPZB, CCAR2, CCDC166, CCT3, CCT4, CCT5, CCT7, CCT8, CD8B, CDH2, CDHR1, CDK5, CDK5RAP3, CKAP4, CKAP5, CLASP2, CLCN6, CLTA, CLVS2, CNP, COPA, COPE, COPG1, COQ8B, CORO2B, COX4I1, COX5A, COX5B, COX6C, COX7A2, COX7A2L, CP, CPM, CPN1, CPNE6, CRTAC1, CRYAB, CTBP2, CTNNB1, CTNND1, CUL5, CYP27A1, DARS1, DCAKD, DCLK1, DCLK2, DDB1, DDX17, DDX3Y, DDX5, DES, DGKE, DMXL1, DNAJA1, DNAJA3, DNAJB1, DNM1L, DPY30, DPYSL3, DYNC1H1, DYNC2I2, DYNLRB1, EARS2, EEF1A1, EEF1A2, EEF1D, EEF1G, EEF2, EIF4A1, ELMOD1, ELOC, EMD, EPB41L3, EPM2AIP1, ERLIN1, ERLIN2, ESPN, ESYT1, F2, F5, FAF2, FAM120A, FAM120B, FBLN1, FBLN5, FBXO2, FBXO28, FERMT3, FKBP8, FLII, FLOT2, FN3K, FOXRED1, FUBP3, FXR1, G3BP1, GAK, GATD3, GFM2, GLS, GNA11, GNAI2, GNAS, GNAZ, GOLGA2, GOLGA3, GPX5, GRIPAP1, GSN, GUF1, GYS1, H1-10, HACL2, HADHA, HADHB, HCN1, HDLBP, HK2, HKDC1, HLA-A, HLA-B, HNRNPH1, HNRNPUL1, HSD17B12, HSPA12A, HSPA2, HSPA8, HSPD1, HYOU1, IARS2, IDH3B, IGSF21, IMMT, IMPDH1, INA, IQSEC1, ITIH3, ITM2B, ITM2C, KCNB1, KCTD8, KIDINS220, KIF21A, KMT2D, L1CAM, LACTBL1, LARS1, LGR4, LIG3, LMAN1, LRP1, LSAMP, LSM12, LYPLA2, MADD, MAP1B, MAP6, MAP7, MAPRE2, MARS1, MBOAT7, MCRIP1, MFAP4, MFF, MLF2, MLLT11, MOGS, MPP2, MSI1, MSI2, MT-CO2, MTHFD1, MYCBP2, MYH10, MYL12A, MYL4, MYL6, MYL9, MYO18A, MYO1C, MYO5A, MYO5B, MYO7A, NAMPT, NCAM1, NDUFA10, NDUFA12, NDUFA13, NDUFA2, NDUFA3, NDUFA5, NDUFA6, NDUFA7, NDUFA9, NDUFB10, NDUFB4, NDUFB5, NDUFB6, NDUFB8, NDUFB9, NDUFS1, NDUFS2, NDUFS3, NDUFS4, NDUFS5, NDUFS6, NDUFS7, NDUFS8, NDUFV1, NDUFV2, NDUFV3, NEFH, NEFL, NEFM, NFIC, NOP58, NSF, NUBPL, NUCLEOLIN, NUDT16L1, OAT, OPCML, OSBPL8, PA2G4, PABPC1, PABPC4, PACS1, PADI2, PALM, PBXIP1, PC, PCBP1, PCDH8, PCDHGB7, PDC, PDE6A, PDHB, PFKL, PFKP, PFN1, PGRMC1, PI4KA, PIP4K2B, PKP2, PKP4, PLEC, POLR2A, PPOX, PPP1R3F, PPP2CB, PPP2R2D, PREB, PRELP, PRKACB, PRPS1, PSMA5, PSMC1, PSMC2, PSMC3, PSMC6, PSMD1, PTPRF, PTPRS, PYCR2, PYGB, QARS1, RACK1, RAN, RARS1, RBBP5, RCN1, RCN2, RDH12, RHOT2, RICTOR, RPL10A, RPL12, RPL13A, RPL17, RPL18, RPL19, RPL23, RPL26, RPL27, RPL27A, RPL30, RPL4, RPL7A, RPLP0, RPN1, RPS13, RPS14, RPS16, RPS18, RPS19, RPS2, RPS20, RPS24, RPS27A, RPS4X, RPS4Y2, RPS8, RPSA, RTCA, RTCB, RUFY3, RUVBL1, SCN7A, SDHA, SEC13, SEC16A, SEC22B, SF3B3, SH3GLB2, SLC12A2, SLC12A5, SLC16A1, SLC25A11, SLC25A12, SLC25A3, SLC25A6, SLC27A6, SLC2A1, SLC4A10, SLC4A8, SNTB1, SNTB2, SORCS2, SOS1, SPTBN1, SRCIN1, SRM, SRP14, SRP9, STOML2, STUB1, STXBP1, SUCLA2, SUCLG1, SUGP2, SURF4, SYNCRIP, SYNM, SYT11, TARS1, TARS3, TCP1, TECR, THNSL1, TLK1, TMED10, TMEM132A, TMEM237, TMOD2, TNPO1, TOM1, TOM1L2, TRAPPC1, TRAPPC2L, TRIM27, TUBA1A, TUBA4A, TUBAL3, TUBB, TUBB2A, TUBB2B, TUBB3, TUBB4A, TUBB4B, TUBG1, TUFM, TULP1, UBAP2L, UPF1, UQCRC1, UQCRQ, USP5, USP9X, VAC14, VAPB, VARS1, VDAC2, VIM, VMA12, VMA22, VPS16, VTA1, VWA8, WDR47, WDR7, YWHAQ

Column: 41598_2021_96571_MOESM1_ESM.docx-2-Gene_name
Caption: 15–264 aminoacidic region of ITM2B. Both antibodies immunopurified ITM2B with equal efficiency (Supplementary Fig. **S1**)  Supplementary Information
Genes (9): CDHR1, CRTAC1, HCN1, KCNB1, MSI1, MYO7A, PDC, PDE6A, TULP1

Column: 41598_2021_96571_MOESM1_ESM.docx-5-Gene_name
Caption: 15–264 aminoacidic region of ITM2B. Both antibodies immunopurified ITM2B with equal efficiency (Supplementary Fig. **S1**)  Supplementary Information
Genes (140): A2M, ABCE1, ACP1, ACTB, ACTC1, ACTR2, ALB, AP2A1, ARFGAP2, ARL1, ARPC4, ATG16L1, ATP2B2, BAG5, CAD, CAMK2A, CAMK2D, CAPRIN1, CDHR1, CDK5, CLASP2, CNP, COPE, DCLK2, DYNLRB1, EARS2, EEF1A1, ELMOD1, ELOC, EMD, ERLIN1, ERLIN2, ESYT1, FAM120A, FBXO28, FERMT3, FKBP8, FLII, FUBP3, FXR1, GLS, GNA11, GNAS, GNAZ, HACL2, HCN1, HK2, HKDC1, HLA-A, HNRNPH1, HNRNPUL1, HSD17B12, HSPA12A, HYOU1, IMPDH1, IQSEC1, ITIH3, ITM2B, ITM2C, KCNB1, KIF21A, L1CAM, LGR4, LMAN1, LRP1, LYPLA2, MAP1B, MAP6, MCRIP1, MLF2, MLLT11, MPP2, MTHFD1, MYH10, MYL12A, MYL4, MYL6, MYO5A, MYO5B, NDUFA5, NDUFB4, NDUFS2, NDUFV1, NEFH, NSF, NUDT16L1, OSBPL8, PABPC1, PABPC4, PACS1, PBXIP1, PCDH8, PFKL, PFKP, PLEC, PSMC1, PSMC6, PTPRF, QARS1, RCN1, RCN2, RDH12, RPL10A, RPL12, RPL13A, RPL19, RPL27A, RPL30, RPL4, RPL7A, RPS13, RPS19, RPS2, RPS4Y2, RPS8, RTCA, RTCB, SEC13, SEC16A, SF3B3, SH3GLB2, SLC25A11, SLC25A3, SLC25A6, SLC27A6, TCP1, TECR, TRAPPC2L, TUBA1A, TUBA4A, TUBAL3, TUBB, TUBB3, TUBB4A, TUBB4B, TUBG1, TUFM, VAPB, WDR47, YWHAQ
